Paper: PMC1569868
Gene lists read by software from the paper's tables and supplementary files (Rummagene). Names were converted to human gene symbols, whatever the organism studied; row order is not kept.

Column: 1476-4598-5-34.nxml--Gene
Caption: Quantitative real-time PCR was performed on a total of **1**  Nucleotide Sequences of Canine Specific Primers for Real-Time Quantitative PCRGAPDHHPRTXIAPc-IAP1c-IAP2Smac/DIABLOp53Caspase 3Bcl-2p27KIPCCND1
Genes (7): BCL2 BIRC2 BIRC3 CCND1 GAPDH HPRT1 XIAP
